Paper: PMC12727782
Gene lists read by software from the paper's tables and supplementary files (Rummagene). Names were converted to human gene symbols, whatever the organism studied; row order is not kept.

Column: 10238_2025_Article_1944.nxml-Table_2-Target_s
Genes (5): ELOVL5, PDE5A, SLC2A1, SPARC, SREBF1
